Paper: PMC6987184
Source: Rummagene, which extracts columns of genes from supplementary tables. Genes are given as human symbols even where the study used another organism, and not in the table's order.

Column: 41598_2020_58165_MOESM2_ESM.xlsx-Table_S1-Unnamed_4
Caption: Supplementary dataset 1-10
Genes (22): ALG10B ARL17A CCDC7 CHSY1 DHFR ENO4 FMN1 HNRNPK HYDIN JAK1 KAZN MAPKAPK5 NAV3 NBPF9 NCOA6 NTM PCBD2 RMP64 TSPYL5 TULP4 UBIAD1 ZRANB1

Column: 41598_2020_58165_MOESM2_ESM.xlsx-Table_S2-Unnamed_1
Caption: Supplementary dataset 1-10
Genes (157): ABRAXAS1 ADISSP AGBL4 AGO3 ALDH1L1 ANK2 ARAP1 ARFGAP3 ARHGAP22 ARHGAP26 ARHGAP29 ARHGAP5 ARHGEF10 ARHGEF26 ATP10B ATP13A3 ATP1A2 BMP2K BMPR1A BNIP3 BRD2 CCNH CDC42 CDC42BPB CEP350 CFAP70 CGGBP1 CLASP1 CLNS1A CREBL2 CSAD DCAF17 DDX42 DOK5 DST DYNC1H1 EED EIF1B ELAC1 ELL2 ELMOD2 ENO2 ERLEC1 ESRRG EYS FNBP1 FXYD6 GABRB1 GALNT18 GALT GNA14 GNAQ GPC5 GPM6B GPR19 GPRIN3 GPT2 GRM7 HACD3 HELQ HMBOX1 HSP90AB1 IGFBP7 KIAA0825 LARGE1 LDHA LGR4 LMNA LPIN1 LRIG1 LRP1B LRRTM4 LSAMP LTBP1 LUC7L3 MACF1 MAK MAPK10 MAPRE1 MAST4 MCFD2 MIS12 MLH3 MTERF2 NALF1 NCOA1 NDUFB4 NDUFB5 NFKBIA NRG3 NRXN1 NSMCE2 NUMA1 NUP188 OGDH ORC4 PBX1 PCDH9 PCM1 PDE3B PDE4B PDE7B PHC3 PHF8 PI4KA PLCG1 PLPP3 PLSCR4 PPP2R2B PPWD1 PRKG1 PRPF6 PTPRS PTPRZ1 RAD50 RASSF4 RDH11 RENBP RHOQ RIOK3 RND1 SCAMP1 SETD2 SETDB1 SFPQ SGIP1 SGK3 SLC1A3 SLC24A5 SLC39A12 SMURF1 SNX7 SPECC1L SPON1 SPTBN1 SRSF3 STK40 SWAP70 TAF15 TBL1X THADA THRAP3 TIMP2 TLR4 TMEM232 TNIK TRA2B TRIQK WDR19 WDR27 WWOX XKR6 ZBED3 ZBTB49 ZC3H14 ZNF543 ZNF608

Column: 41598_2020_58165_MOESM2_ESM.xlsx-Table_S2-Unnamed_4
Caption: Supplementary dataset 1-10
Genes (159): ACSL6 AHCYL1 AKAP9 ANKIB1 ANKRD12 AQP4 ARHGEF12 ARMCX5-GPRASP2 ATAD5 ATN1 ATRNL1 B3GAT1 BAALC BAZ2A BCL2 BDP1 BRINP3 BTBD9 CAB39L CACNB2 CADM1 CBFA2T2 CCAR1 CCDC88A CDC42BPA CDH9 CEMIP CEP112 CFAP69 CHMP4B CLTC CLVS1 CNTN1 COPA COQ9 CTDSPL CTNNA2 CTNND2 CUL4A DDIT3 DDX17 DDX3X DDX42 DERA DHTKD1 DMD DNHD1 DPAGT1 DPF3 DPYSL2 DYNC1H1 EIF5 ELOVL5 ENTREP1 ETNPPL FADS1 FERRY3 FRYL GAREM1 GLRB GNAQ GOLGA4 GPBP1L1 GPC5 GPCPD1 GRAMD2B HIPK2 HLTF HSP90AA1 IKZF5 IL3RA ITGA7 ITPA ITSN2 KNTC1 LGR4 LRMDA LSG1 MAGI2 MAST4 MEIS2 MPHOSPH6 MTG1 NAALADL2 NCAN NCOR1 NDUFA5 NID1 NIPSNAP1 NPAS3 NR3C2 NRXN1 NSUN2 OFD1 PAFAH1B1 PCDH9 PDHX PDZD2 PLCG1 PLSCR1 PMP22 PNISR POLL POP4 POU2F1 PPP2R5B PTPRZ1 RBM39 RBM6 REV3L RFX5 RHOJ RND1 RNF112 ROCK1 RPS10-NUDT3 RPS6KA3 RTF2 RTN4 RYR3 SGCD SHOC1 SLC25A27 SLIRP SMCO1 SNED1 SNTG1 SOS1 SPATA6 SRFBP1 SRP9 SSR4 STK35 STXBP5 SURF4 TAB1 THOC1 THTPA TMEM178B TMEM243 TMEM248 TMEM41B TOX4 TRAF2 TSC22D2 TTC3 UNC79 UPF2 USP9X UVRAG VPS37A WWOX XPO1 ZHX2 ZKSCAN8 ZNF181 ZNF30 ZNF451 ZNF609

Column: 41598_2020_58165_MOESM2_ESM.xlsx-Table_S3-Unnamed_1
Caption: Supplementary dataset 1-10
Genes (590): AARS2 ABI2 ACSL6 ACTR2 ADAM17 ADAM23 ADAR ADARB2 ADCK2 ADCY2 ADGRB3 ADH5 ADIPOR2 AEBP2 AFDN AGBL4 AGO1 AHCTF1 AHI1 AKAP9 ALCAM ALS2 ANK2 ANKRD11 ANKS1A ANKS1B ANO5 ANXA6 APBB2 APC APP ARFGAP2 ARHGAP32 ARID1B ASIC2 ASTN1 ATAD1 ATF7 ATP2A2 ATP5PO ATXN1 AUTS2 B4GALT5 BABAM2 BBS9 BCO2 BIVM-ERCC5 BMERB1 BMPR1A BOD1L1 BPHL BTBD8 BZW2 C18orf21 C1GALT1 C1orf21 C2CD5 C8orf33 CACNA1A CACNA1B CACNA2D3 CADM2 CADM3 CAMK1D CAMK2A CAMSAP2 CAPN7 CBFA2T2 CBX5 CCAR1 CCDC184 CCDC25 CCDC50 CCDC88A CCNB1 CD74 CDC20B CDC42 CDC7 CDH9 CDK8 CDKL5 CEP250 CEP57 CEPT1 CFAP100 CFAP74 CHLSN CLASP1 CNIH3 CNOT4 CNOT6L CNTNAP2 COL12A1 CORO1C COX15 CPLX2 CPNE4 CRACD CREB1 CREBZF CRMP1 CSMD1 CSMD3 CSRNP3 CSTPP1 CTNNA2 CTNNA3 CTNNB1 CTNND1 CYP2E1 CYTH3 DAB1 DAPK1 DCAF8 DCBLD1 DCHS1 DCLK1 DDX25 DDX3Y DECR1 DEK DENND5B DGKE DGKG DGKI DICER1 DKK3 DLG2 DLGAP1 DLX1 DMD DNER DNM1 DOP1B DPH1 DPP10 DRG1 DYNC1H1 DYNC1I2 DYNC2I1 DYSF ECI2 EFR3A EFR3B EHMT2 EIF2B3 EIF3C EIF4G3 EMC4 ERBB4 ERC2 ERCC3 ERVK3-1 ESYT2 ETAA1 ETFA EWSR1 EYS FAM135B FAM177A1 FAM185A FARSB FDPS FHL1 FMN2 FMNL2 FOXN3 FRMD4A FTL GABPB2 GABRB2 GABRG2 GAD1 GALNT17 GAP43 GARNL3 GAS7 GBP4 GCA GDI2 GFOD1 GMDS GNB3 GOLPH3 GPBP1 GPI GPM6B GPR158 GPSM2 GRIA1 GRIA4 GRIN2B GRM1 GRM7 GSK3B GTF2H1 GTPBP10 GUCY1A1 HECTD1 HERC6 HFM1 HIPK1 HIVEP2 HNRNPDL HNRNPH1 HNRNPH3 HNRNPM HSD17B12 HSP90B1 HSPA12A ICA1 IGF2R IMP3 INA INHA INTS7 INTU IRS2 IWS1 JAM3 JAZF1 JMJD1C JMJD8 JMY KAZN KCNB1 KCNIP1 KCNIP4 KCNMA1 KCNQ5 KCNT2 KDM4C KIAA0319L KIF1B KIF2A KIFAP3 KIT KLF12 KLF3 KLHDC2 KLHL8 KNDC1 KPNB1 LARGE1 LARP1B LARS2 LGALSL LINGO2 LLGL1 LMBRD1 LMTK1 LONRF3 LPGAT1 LRP1B LRRC7 LSAMP LSM2 LZIC MACF1 MACROD2 MAGI2 MAN1A2 MAN2C1 MAP1B MAP2 MAP3K13 MAPK10 MAPK1IP1L MCF2L MDM4 MEF2C MEN1 MGLL MGST3 MIA2 MICU3 MIPOL1 MITF MKLN1 MLLT1 MPG MRPL32 MRPL54 MRPL9 MSL2 MSRA MSS51 MTCL3 MTDH MTMR12 MTMR7 MTREX MTSS1 N4BP2 N4BP2L2 NAA16 NAV2 NCAM1 NCK2 NCOA2 NDFIP2 NDUFA1 NDUFA10 NEK1 NEK10 NELFA NETO1 NLGN2 NMD3 NMNAT2 NOL9 NOLC1 NPAS3 NPTN NPTX1 NR2C2 NRBP1 NRG1 NRG3 NRXN1 NRXN3 NSG2 NUDCD3 NUMB NUP214 ODR4 OPCML OPRK1 OXR1 PA2G4 PALLD PAM PARP8 PBRM1 PCDH9 PCGF5 PCGF6 PCMT1 PCMTD1 PDCD11 PDCL PDE4DIP PDE8B PDIA5 PDK2 PDZRN3 PDZRN4 PEG10 PELP1 PEX1 PHAX PHF6 PI4KA PIBF1 PIK3C2A PIKFYVE PKP4 PPM1H PPM1L PPP1CB PPP1R12A PPP2R2C PPP2R5C PPP2R5E PPP6R3 PRCC PRDX6 PRICKLE1 PRKAA1 PRKACB PRKCA PRKDC PRKN PRPF3 PRR14 PRRC2C PRXL2A PSAP PSMA5 PSMD11 PSMD13 PSPC1 PTPA PTPRD PTPRG PTPRM PTPRS PUM1 QKI R3HDM1 RAB10 RAB40C RAB8B RAD50 RAD54L RANBP9 RAPGEF1 RAPGEF4 RAPGEF5 RASAL2 RBAK-RBAKDN RBFOX1 RBM25 RBM39 RBMS2 RBMS3 RCN2 REV1 RGL2 RGS12 RICTOR RMND5B RNF13 RNF141 RNF216 RNF4 RNF41 RNLS ROBO1 ROBO2 RORA RPL38 RPS6KA2 RPS6KC1 RSRP1 RTN3 RXRA RYBP RYR2 SAMD4A SASH1 SCFD2 SCN1A SCRN1 SETD2 SETD5 SH3BP5 SH3GL2 SH3GL3 SH3PXD2A SHANK1 SHISA9 SIK2 SIPA1L1 SLC17A5 SLC25A4 SLC25A44 SLC25A46 SLC30A5 SLC44A1 SLC4A10 SLC4A5 SLC4A7 SLC6A1 SLC7A14 SLC8A1 SLX4 SMC3 SMN2 SMYD3 SNED1 SNRNP200 SNURF SNX27 SORT1 SPRYD7 SPTY2D1 SRPK2 SRSF12 SSH2 STAM2 STARD3NL STING1 STIP1 STK4 STOX2 STRN3 STX2 STX5 STXBP5L STYXL1 SUCLG1 SUPV3L1 SUSD4 SYN2 SYN3 SYNE1 SYNGR3 SYNJ1 SYNPR SYP SYT1 SYT14 SYTL5 TACC1 TACC2 TACR1 TAF1 TAFA2 TARBP1 TBC1D16 TBC1D7 TBPL1 TCERG1 TCF4 TCOF1 TEFM TEP1 TGOLN2 THSD7A TLK1 TLN1 TM9SF4 TMEM108 TMEM132B TMEM163 TMEM178A TMEM184B TMEM184C TMEM65 TMEM67 TMX3 TPI1 TPM1 TRA2A TRIM16 TRIM24 TRIM37 TRIM9 TRIO TRIQK TRMT11 TRMT61B TRPC5 TRPC6 TSC1 TSC2 TTC28 TTC39C TTC7B TTLL5 TTLL7 TUBE1 TUBGCP4 TYW1 UBE3A UBP1 UCK2 UFSP2 UGGT1 UIMC1 ULK1 UQCR10 UQCRFS1 USP42 VAMP1 VPS13B VPS33A VPS37A VSNL1 WDR48 WDR6 WDR7 WSB2 WWOX XKR4 XRCC1 YARS1 YME1L1 YTHDC1 YWHAB YWHAZ ZC3H15 ZDHHC21 ZFX ZFYVE26 ZFYVE9 ZMIZ1 ZMYND11 ZMYND8 ZNF292 ZNF3 ZNF385D ZNF529 ZNF587 ZNF638 ZNF804A ZRANB3 ZSCAN30

Column: 41598_2020_58165_MOESM2_ESM.xlsx-Table_S3-Unnamed_4
Caption: Supplementary dataset 1-10
Genes (609): AASDH AATF ABHD11 ABR ABTB3 ACACA ACAP2 ADCY2 ADCY8 ADCYAP1R1 ADD3 ADGRB3 ADH1A ADHFE1 ADK AFF3 AGFG1 AGGF1 AKAP10 ALDH9A1 ALDOA AMBRA1 AMY2B ANK3 ANKRD17 ANKRD46 ANKS1B AP4S1 APEX1 APLP1 APTX ARGLU1 ARHGAP21 ARHGAP24 ARHGEF4 ARID4B ARK2C ARL4C ARL6IP1 ARNT2 ARRB1 ARRB2 ASB3 ASIC2 ASTE1 ATOSA ATP5F1A ATP5F1B ATP5MC1 ATP6V1B2 AUTS2 BBS1 BCLAF1 BICD1 BICDL1 BOD1L1 BRD8 BRK1 CA1 CAB39 CABYR CACNA1C CACNB2 CACNG8 CADM1 CADM2 CAMK2B CAMK2N1 CAND2 CAPZA1 CARD14 CARMIL3 CASK CBFA2T3 CBFB CBY1 CC2D1A CC2D1B CCNG2 CCSER1 CCT3 CD81 CDH10 CDH12 CDK12 CDK19 CDK8 CEACAM19 CELF2 CENPO CEP63 CEP89 CHCHD2 CHM CHN1 CHST11 CHST3 CIRBP CLDND1 CMC4 CNOT6 CNP CNR1 CNTLN CNTN1 CNTN3 CNTN5 CNTNAP2 COBL COG6 COL11A1 COL18A1 COPB2 COQ9 COX7B CRLF3 CRYZL1 CSMD1 CSMD3 CSNK1D CSPP1 CSRNP2 CTNND2 CUL1 CUL5 CYB5A CYFIP2 DAB1 DAP DBF4B DCLK2 DCUN1D1 DCUN1D4 DDX19A DDX3X DGAT1 DGKI DLG2 DLGAP1 DMD DMTF1 DNAAF2 DNAAF9 DNAH9 DNAJB4 DNAJB6 DNAJC2 DNAJC5 DNMT3A DOCK1 DOCK10 DPF1 DSCAM DVL2 DZIP1L EBAG9 EGLN1 EIF3C EIF4ENIF1 EIF4G3 EIF6 ELAVL2 ELP1 EMD EMG1 ENO1 ENO2 EP400 EPB41 EPB41L4A ERBB4 ERCC3 ERGIC2 ETF1 EVI2B EXOG FAM120A FAM135A FAM13B FBXL13 FBXO34 FBXO42 FGF14 FMN2 FMNL2 FNIP1 FOXO3 FRMPD2 FRMPD4 FRY FTO FUBP1 GABRA4 GABRB1 GABRB3 GLA GLS GNAO1 GNAS GOLM1 GOLT1B GPM6A GPR162 GRHL1 GRIA2 GRIA4 GRIK1 GRIK2 GRIK4 GRIP1 GSDMB GSK3A GSTT2 GTF3C1 GZF1 HACL1 HDAC8 HDAC9 HERC2 HIVEP3 HNRNPDL HS3ST3B1 HSPA4L HYDIN IDE IFNGR1 IFT20 IL11RA IL1RAPL1 IL34 ILKAP IMMP2L INSIG2 INVS IQGAP1 IQGAP2 IQSEC2 IRAG2 IRAK1 ITFG1 JMJD1C JMJD7-PLA2G4B KCND2 KCNMA1 KCNMB2 KCNQ3 KCNQ5 KHDRBS2 KIAA1671 KIF1B KIF21A KIF26A KIF3A KIRREL3 KITLG KLC1 KLF12 KMT2E KSR2 LDLRAD4 LGR5 LIME1 LINGO2 LMAN1 LPIN2 LPP LRBA LRFN2 LRP1 LRP1B LRRC4C LRRC8D LRSAM1 LSAMP LSM5 LUC7L3 LYAR LYSMD2 LZTS3 MADD MAGED1 MANBAL MAP2 MAP2K4 MAP7D2 MAPK10 MAPK6 MAST1 MAST4 MED13 MED9 METAP2 MEX3B MFHAS1 MKLN1 MNAT1 MOAP1 MORC3 MOSMO MPHOSPH8 MRAP2 MRPL22 MRPL57 MRPL9 MRPS2 MRPS23 MRPS33 MRTFB MSS51 MT1E MTOR MTR MTURN MYCBP2 MYDGF NANS NAP1L2 NARS2 NBEA NBPF9 NCAM2 NDRG3 NDRG4 NDUFS7 NEGR1 NELL2 NF1 NFAT5 NFIB NFYB NME1-NME2 NOD1 NOL4L NOL7 NPAP1 NPAS2 NPAS3 NPTN NPY1R NPY5R NR1D2 NRG3 NRXN1 NRXN2 NRXN3 NSF NSG1 NSG2 NSMCE4A NT5C3A NUCKS1 NUFIP1 NUFIP2 NUP160 OBI1 ODF2L OPCML OSBP2 OSBPL3 OXR1 PAG1 PAICS PAK1 PALLD PAPOLA PARN PCBP2 PCBP3 PCCA PCCB PCDH9 PCM1 PCMTD2 PDCD5 PDE10A PDE4D PDE4DIP PDS5B PHACTR1 PHF20 PHOX2A PHTF2 PI4KA PIP5K1B PITPNC1 PITRM1 PKIG PKM PKNOX2 PLCE1 PLEKHA5 PLP1 PLPP4 PLXNA2 PLXNA4 PNCK POLDIP2 POLG POU2F1 PPM1B PPM1K PPP2R3C PPT1 PRELID2 PRKCB PRKN PRUNE1 PSIP1 PSMF1 PTOV1 PTPN4 PTPRD PTPRE PTPRT PTS PURA QTMAN R3HDM2 RAB2A RAB8B RALGAPB RALYL RAP1GDS1 RAPGEF2 RBFOX1 RBM39 RBMX REEP6 REPS1 RERE RGS7 RIMOC1 RNF14 RNF157 RNF169 ROBO2 RPH3A RPS6KA2 RPS6KB1 RPTOR RUNDC3A SCARB2 SCFD2 SCHIP1 SCLT1 SCN3A SDCCAG8 SEC11C SEC16A SELENOO SELENOS SEMA6D SERPINI1 SFI1 SFT2D1 SFXN4 SGCZ SGIP1 SGSM1 SH3GL1 SH3GL2 SH3GL3 SHANK2 SHBG SHISA8 SIK3 SIN3A SLC25A44 SLC27A4 SLC38A1 SLC44A5 SLC9A8 SMARCAD1 SMARCC2 SMC6 SMG9 SNAPC1 SNRNP48 SNRNP70 SNURF SORCS3 SPATA45 SPECC1 SPIDR SPOCK1 SPSB2 SPTAN1 SPTSSA SREK1 SRPK2 SRSF11 SRSF4 SSBP1 STAT2 STK17A STRBP STX6 STX8 STXBP1 STXBP5L SYNE1 SYNJ2BP-COX16 SYT1 SYT14 SYT17 SYT2 TAF15 TAFA2 TAFA4 TAOK1 TASOR2 TBC1D22A TBC1D9B TBL3 TCAP TCEAL2 TCERG1L TCF12 TCF4 TENM3 TENT5A TGOLN2 THAP4 THBS4 THUMPD2 TIMP2 TIPARP TLK2 TM7SF3 TM9SF2 TMEM116 TMEM196 TMEM248 TMEM38B TMEM80 TMOD2 TNKS TNRC6B TP53BP2 TPD52 TPP2 TRIM39-RPP21 TRIM9 TRIP11 TRIP12 TRIT1 TRPC4AP TRPC5 TSC2 TSNARE1 TSPAN3 TSPOAP1 TTC23 TTC28 TTC3 TULP4 UBAP1 UBC UBE2O UBE2Q1 UBN2 UBXN4 UCHL3 UPP2 USP15 USP44 UTP18 VAPA VDAC1 VPS33A VSNL1 VTI1A VWC2 WAC WDR11 WDR7 WHAMM WWC3 WWOX YAF2 YEATS4 YJU2B YLPM1 YWHAB YWHAE YWHAH YWHAQ ZBBX ZBTB38 ZC3H14 ZCRB1 ZDHHC13 ZDHHC17 ZDHHC20 ZDHHC21 ZFR2 ZGPAT ZNF146 ZNF148 ZNF248 ZNF267 ZNF292 ZNF333 ZNF385D ZNF451 ZNF528 ZNF75D ZNFX1 ZUP1

Column: 41598_2020_58165_MOESM2_ESM.xlsx-Table_S4-Unnamed_1
Caption: Supplementary dataset 1-10
Genes (251): AAR2 ABI2 ABR ACAP2 ADGRL3 AKAP6 AKAP7 AKT3 ANK2 ANKRD36C ANKRD50 ANKS1A AP2A2 AP4B1 APBA2 API5 ARHGAP15 ARMC2 ARPC1A ARRDC3 ASPH ATF2 ATPSCKMT BDP1 BIRC6 BRD3OS C8orf34 CAB39L CACNA1E CADM2 CALN1 CAP1 CBX5 CCDC32 CCNT2 CDC37 CDH18 CDS2 CELSR3 CENATAC CHD9 CLASP1 CLCN6 CNST COL12A1 CPLX1 CPSF6 CSF1R CSMD2 CTCF CTNND2 CYRIB DAAM1 DAB1 DHX15 DHX9 DIP2C DLG2 DNAH6 DPP6 DPYD DPYSL3 DSCAML1 EEF1AKMT2 EIF3A EIF5B ELL2 EP400 EPB41L4A ESYT1 EWSR1 EXOC6B EXOSC10 EXT2 FAM171A2 FLRT2 FNIP2 FRMD4A FSTL5 FZD3 GABRB3 GAK GAS7 GIGYF2 GLG1 GNAI1 GNAO1 GNAQ GPR161 GRAMD1A GRAMD2A GRID2 GRIK4 GRIN2B GRK2 GTF2E1 HDAC4 HEATR5B HSPE1-MOB4 HYDIN IP6K2 ITGA9 JAM3 JARID2 KALRN KAZN KCNQ5 KDM4C KDM5C KIF5C KLF7 KLHL5 KLHL7 LARP4B LMBRD2 LMO7 LONRF2 LRRC7 LYSMD3 MACO1 MAN1A2 MAN2A1 MAP2 MAP4 MAP4K4 MAPKBP1 MARK1 MCTP1 MEST MFF MFSD1 MGAT5B MPPED1 MRPS27 MRTFA MSRA MTCL2 MYO5A NALF1 NCAM1 NCKAP1 NCOA6 NEK6 NEO1 NFASC NINL NMNAT2 NRG3 NTAQ1 NUP42 NUP58 NYAP2 PBX1 PCLO PDE1A PDE4D PDE4DIP PDGFD PHACTR1 PHIP PID1 PITPNC1 PKN2 POU6F2 PPFIA2 PPM1B PPP1R3E PREPL PRPF38B PRPF8 PRXL2B PSMB2 PSPC1 PTK7 PTMA PTPRD PTPRK PTPRS PWWP2A RAB5A RABGAP1L RALYL RANBP2 RBFOX1 RBFOX2 RBPMS RERE RGS7 RNF145 RNF150 RNF8 ROBO2 RUFY3 RYR3 SDK1 SEMA6C SERTAD2 SF3A2 SFPQ SGSM3 SIPA1L2 SKI SLC45A1 SLC7A6 SMAD2 SNURF SON SPTBN1 SRRM1 SRRM2 SRSF8 SSR1 STMN2 STRN3 STT3A TLE4 TMCC3 TMEM11 TMEM116 TMEM59 TPGS2 TRAPPC11 TRPM3 TSPAN5 TTC28 TUBGCP2 UBQLN1 UBXN11 USP34 USP47 USP6NL USP9X UVRAG VGLL4 VPS8 WAC WAPL WDR44 WDR49 XKR7 XRCC4 YLPM1 ZDHHC17 ZMYM6 ZNF207 ZNF285 ZNF438 ZNF506 ZNF577 ZNF584 ZNF638

Column: 41598_2020_58165_MOESM2_ESM.xlsx-Table_S4-Unnamed_4
Caption: Supplementary dataset 1-10
Genes (259): ABHD2 ADAM19 ADGRB3 AFDN AFF3 AGBL4 ANK2 ANKRD12 ANKS1B AP3D1 ARHGAP21 ARID4B ARL13B ARPC5L ASH1L ATP11C ATP2B1 ATRNL1 BACE1 BACH2 BCAP29 BCL11A BLCAP BLOC1S6 BLTP1 BPTF BRD3 BRWD3 BTBD8 C8orf34 CACNA1A CAPRIN2 CBX3 CBX5 CCDC191 CCDC85A CDAN1 CDC42BPA CEACAM19 CEP170 CEP83 CKAP4 CLMP CLVS1 CNIH4 CNOT2 CNTN2 COASY COBLL1 COG6 COL6A1 COMMD7 COP1 COPG2 COPS8 COQ4 COQ8A CPSF1 CRACD CSNK1G1 CTNND2 CYB561A3 DAB1 DCLK1 DCLK3 DDHD1 DLG2 DLL3 DNAJB12 DSCAM DYNC1I1 EDC3 EIF3A EIF3L ELOC ENAH ENC1 EPHA3 EPHA5 ERC2 EWSR1 EXOC6 EZH2 FAM13B FAT4 FBXL17 FEM1C FGF13 FHIP2A FHOD3 FLRT2 FNBP4 FOXG1 FRMD4B FSTL5 FTO FUS FZD3 GAP43 GIGYF1 GLRX3 GNAS GNG2 GOLGB1 GOLPH3 GON4L GPATCH8 GPR137C GTF2E2 GTF2F2 H2AZ2 HIPK2 HLTF HNRNPLL HS3ST4 HS6ST3 HSP90AA1 HTT HYDIN IFTAP ILF3 IQCJ-SCHIP1 JMJD1C KBTBD2 KDM2A KIDINS220 KIF5B KLHL3 KPNA3 LBH LRRC37B MAGI2 MAP1A MAP1B MAPK8 ME3 MFHAS1 MIPEP MLLT3 MPP3 MPRIP MYO9A NALF1 NBEA NBPF9 NCAM2 NCKAP1 NCKAP5 NDUFB2 NFIB NKAIN2 NPAS3 NPTX1 NRG1 NSD2 NUCKS1 NUDC NUP54 PCDH9 PCED1A PCF11 PCMT1 PDE3B PDE4D PEX5 PGLYRP1 PGRMC2 PILRB PITPNC1 PLEKHA1 PNISR POGZ POLDIP2 POLR2F PPP2R3C PREP PRKDC PSPC1 PTPRD QTMAN R3HDM2 RAB33A RABGAP1 RBBP6 RBFOX1 RFX3 RING1 ROBO2 RRAS2 SATB2 SC5D SCN9A SEC61A2 SETBP1 SGCZ SGPL1 SH3PXD2A SHTN1 SIAH3 SLAIN2 SLC24A2 SLC35B1 SLC38A12 SLC38A6 SLC7A6OS SLC9A6 SMAP1 SMARCA4 SMC6 SNAP91 SON SORBS2 SOX5 SPAG9 SPIRE1 SRSF7 ST3GAL1 STAG1 STXBP5 SUPT20H SYNDIG1 SYT10 TAF11 TASP1 TBC1D12 TECPR1 TENM4 TFG THAP10 TM2D3 TOPBP1 TPTE2 TRAK1 TRPM3 TSLIG3B TULP4 UBE2E3 UBE3A UBP1 UBR4 UPF2 USP11 USP22 USP28 USP42 USP47 USP6NL UVRAG WDFY3 ZBTB1 ZHX1 ZKSCAN1 ZMYM5 ZNF132 ZNF207 ZNF25 ZNF544 ZNF706 ZNF770

Column: 41598_2020_58165_MOESM2_ESM.xlsx-Table_S5-Unnamed_4
Caption: Supplementary dataset 1-10
Genes (33): ALG10B ANKRD30BL ANXA4 ARL17A ATP6V1C1 CAVIN4 CCDC7 DLG2 FMN1 FOXP1 GLCCI1 HNRNPK HSPA12A HYDIN KAZN KHDRBS2 KLRB1 LRRC75A METAP1D NAV3 NBPF9 NCOA6 OSGEPL1 PCBD2 PRKCZ PTMA REEP3 SNAP25 TIMM23 TSHZ2 TULP4 UGCG ZDHHC11

Column: 41598_2020_58165_MOESM2_ESM.xlsx-Table_S6-Unnamed_4
Caption: Supplementary dataset 1-10
Genes (6): ALG10B HNRNPK HYDIN NBPF9 SNX11 TSHZ2

Column: 41598_2020_58165_MOESM2_ESM.xlsx-Table_S7-Fusions_with_putative_translated_junctions_Events_that_are_colored_blue_are_identified_in_multiple_proteomes
Caption: Supplementary dataset 1-10
Genes (176): ABHD17C ACAD10 ADAM23 ADAR ADH5 AFG1L ANKS1A ANKS1B APC ARFGAP3 ARHGAP15 ARHGAP29 ATAD1 ATP1A2 ATXN1 B4GALT5 BABAM2 BIRC6 BMPR1A BRD3OS C1GALT1 C8orf34 CAMK2A CAP1 CBX1 CBX5 CCDC184 CD74 CDC20B CDC7 CDKL5 CFAP70 CLCN6 CLIC2 CORO1C CSAD CSMD1 CTNNA2 CTNNA3 CTNND1 CTNND2 DCHS1 DLX1 DPP6 ECI2 EIF4G3 EYS FAM185A FAXDC2 FDPS GABRB2 GDI2 GNAI1 GPC5 GPR107 GRAMD2A GRIA4 GRM7 GSAP GTPBP10 HBS1L HEATR5B HECTD1 HFM1 HMBOX1 HNRNPM HSD17B12 HSPA12A JAKMIP2 JARID2 JMJD8 JMY KAZN KCNB1 KCNIP1 KCNQ5 KDM4C KIF1B KIF5C KIT KLF7 KLHDC2 KLHL8 LARP4B LMTK1 LPIN2 LRP1B LRRK1 MACO1 MAK MAN1A2 MAP1B MAP4K4 MAPRE3 MARK1 MDM4 MGST3 MPPED1 MRTFA MTERF2 NALF1 NAV2 NCKAP1 NDEL1 NEK6 NMD3 NPTN NRXN3 NUMB NUP188 NUP214 NUP88 OPCML PALLD PCDH9 PDCD11 PDE4DIP PDK2 PEG10 PHACTR1 PHC3 PI4KA PIK3C2A PKP4 PREPL PSMD11 PTPA PTPRS RAB5A RBAK-RBAKDN RBFOX2 RBPMS RDH11 RGL2 RHOQ RPL38 RXRA RYBP SASH1 SEMA6C SETD2 SGSM3 SH3PXD2A SHANK1 SIK2 SMN2 SNURF SOBP SORT1 SPON1 SRRM1 SSH2 STING1 STOX2 STRN3 SYNE1 SYTL5 TBC1D16 TEP1 TMEM108 TMX3 TNIK TRIM24 TRPM3 TSC1 TUBGCP2 USP11 USP34 USP6NL VPS37A WDR48 WDR6 YLPM1 ZDHHC11B ZNF292 ZNF3

Column: 41598_2020_58165_MOESM2_ESM.xlsx-Table_S7-Unnamed_3
Caption: Supplementary dataset 1-10
Genes (175): AATF ABCC3 ACSF3 ADAM19 ADCYAP1R1 ALDH9A1 AMBRA1 ARGLU1 ARHGAP21 ARHGAP24 ARHGEF12 ARNT2 ARPC5L ARRB2 ATAD5 ATL2 BCL11A BCLAF1 BLTP1 BPTF BRD3 C8orf34 CAB39L CACNA2D1 CARMIL3 CBFA2T3 CBY1 CD81 CDC42BPA CDH9 CEACAM19 CENPO CEP112 CHST3 CHSY1 CLVS1 CNOT8 COBLL1 COQ8A CSNK1G1 CTNND2 CUL4A CYB561A3 DBF4B DDHD1 DDX17 DDX3X DHFR DHTKD1 DLG2 DNAJC2 DNMT3A DOCK10 DPAGT1 DSCAM EBAG9 ELAVL2 ETF1 EVI2B FADS1 FAM120A FAM13B FBXL13 FRMPD2 FUT2 GIGYF1 GLRX3 GOLGA4 GOLT1B GRIK2 GRIP1 GTF2E2 HIVEP3 HMGCS1 HNRNPDL HS6ST3 HSP90AA1 HSPA12A HYDIN IDS IL1RAPL1 IL3RA ILF3 IRAK1 KCNQ3 KIF3A KPNA3 LIME1 LRP1B MAGED2 MANBAL MAPKAPK5 MAST1 MKLN1 MLLT3 MRPS2 MYDGF NAP1L2 NBEA NFYB NID1 NKAIN2 NOL4L NOL7 NPAP1 NPAS3 NTM NUFIP1 NXPH2 PCBD2 PCDH9 PCMT1 PHACTR1 PI4KA PLCE1 POGZ POLDIP2 POLR2F POP4 POU2F1 PSD3 PTOV1 PTPRD RAB3GAP1 RBFOX2 REV3L RPTOR SC5D SCN9A SELENOS SFXN4 SHISA8 SIAH3 SLAIN2 SLC25A44 SLC38A12 SLC38A6 SMARCAD1 SMARCC2 SNX11 SPAG9 SSBP1 STXBP1 SYT10 TASOR2 TBC1D12 TBC1D9B TCERG1L TCF12 TECPR1 THBS4 THOC1 TIMM23 TIMP2 TM7SF3 TMEM196 TPD52 TRPM3 TTC28 USP11 USP44 VAPA VEZT VWC2 WDR11 WWC3 YEATS4 YWHAE ZDHHC11 ZDHHC17 ZNF207 ZNF267 ZNF407 ZNF451 ZNFX1

Column: 41598_2020_Article_58165.nxml--GeneA
Caption: publically available MS/MS data from human cortex to map our digested peptides and identified **2**  Table represents putative translated junction for identified fusions a reading frame of their parent genes. Highlighted events are identified in multiple proteomics samplesFAM208BHSPA12APRH1-PRR4DDX3×ZNF207SMARCAD1PTPRDARHGEF12ZNF451NPAP1MAPKAPK5FRMPD2NTMMLL2CBFA2T3AATFHSP90AA1SSBP1ARHGAP24BCLAF1ARNT2KIAA1109ATL2MLLT3DDHD1FBXL13MKLN1TIMM23PCDH9ENSG00000234873NAP1L2
Genes (25): ACAD10 CSAD DPP6 EIF4G3 FAM185A GABRB2 GDI2 GRAMD2A GRIA4 HMBOX1 KLHL8 MAP1B NCKAP1 NMD3 NUMB OPCML PTPA SH3PXD2A SYNE1 USP11 USP34 WDR48 WDR6 YLPM1 ZNF292

Column: 41598_2020_Article_58165.nxml--GeneB
Genes (27): AATF ARHGAP24 ARHGEF12 ARNT2 ATL2 BCLAF1 BLTP1 CBFA2T3 DDHD1 FBXL13 FRMPD2 HSP90AA1 HSPA12A MAPKAPK5 MKLN1 MLLT3 NAP1L2 NPAP1 NTM PCDH9 PTPRD SMARCAD1 SSBP1 TASOR2 TIMM23 ZNF207 ZNF451
